Paper: PMC3943605
Source: Rummagene, which extracts columns of genes from supplementary tables. Genes are given as human symbols even where the study used another organism, and not in the table's order.

Column: v1.xml-TABLE_1-Gene
Genes (8): IGF2, GNAS, PRKAR1A, MEN1, TP53, AIP, NF1, APC
